Paper: PMC9671136
Source: Rummagene, which extracts columns of genes from supplementary tables. Genes are given as human symbols even where the study used another organism, and not in the table's order.

Column: Table_2.docx-0-Gene
Caption: to prognosis were further filtered by univariate Cox analysis in the training set ( **Supplementary Table 2**)  Click here for additional data file
Genes (29): ODAD1, SELENBP1, DNAJC22, SH3BGRL2, GM2A, TMEM125, RGL3, CMTM8, CALML3, MLPH, TP63, GOLM1, KLHDC7A, TSPAN13, KRT5, TMT1B, RAB17, GBP6, TMC5, FAT2, ELAPOR1, TSPAN12, TOX3, RAB20, SLC2A10, PLCB4, SLC44A4, MICALL1, FBLN5

Column: Table_2.docx-0-Gene_1
Caption: to prognosis were further filtered by univariate Cox analysis in the training set ( **Supplementary Table 2**)  Click here for additional data file
Genes (29): FAM3D, TMEM98, CGN, RAB7B, SERPINB7, TSPAN8, AGR2, FOXN1, CAMK2N1, SEZ6L2, USH1C, SPINK1, RAP1GAP, ENTPD8, ANG, LGALS4, EPS8L3, KRT15, ABCC3, RHPN2, CST6, B3GNT3, CAPN5, SFTA2, ISYNA1, PLEKHA6, MUC13, LIF, FOXA3

Column: Table_1.docx-0-Gene
Caption: S100A11 were bound up with the prognosis of CC patients ( Figure 3D ; **Supplementary Table 1**)  Click here for additional data file
Genes (7): MYL3, TACR1, TBC1D1, S100A11, GNA14, ENPP1, SFN

Column: Table_3.docx-0-Symbol
Caption: parameters were further compressed to obtain a model composed of five genes: Riskscores=0.48×PLCB4+0.49×FBLN5+0.15×TSPAN8+0.38×CST6+0.30×SERPINB7 (See **Supplementary Table 3**)  Click here for additional data file
Genes (5): CST6, PLCB4, SERPINB7, TSPAN8, FBLN5
